Source: Rummagene, which extracts columns of genes from supplementary tables. Genes are given as human symbols even where the study used another organism, and not in the table's order.

Genes (759): COX7A2, DDX20, MRPL37, BAX, HPCAL1, LAMB1, NME1, PCOLCE, MRPL23, SERPINA4, LTBP2, ACSS1, MRE11, MAP1S, LCMT1, TAGLN, COQ7, CYGB, SLC25A1, ATP5PF, EGFLAM, GLG1, ANKFY1, PSMA4, CD81, ABCD3, RPS7, GSTP1, MPC1, NDUFAF2, LUM, C2, TXN2, FERMT3, SCO1, EZR, SMU1, GNAO1, NENF, MTDH, CPNE3, C8G, LRRC40, TMPO, MRPL48, ETFRF1, RAB4A, CCDC124, COL4A1, ATAD3A, PPP1R12A, PPM1F, CD9, MRPS34, LYPLA2, CTNND1, CHORDC1, TUBA4A, NDUFB11, RPL14, DHRS11, NUMA1, GNB4, PROS1, VCL, SMAD2, SLC16A7, HMOX2, ACLY, PGRMC2, PRKG1, CHCHD3, SUMO2, ACSF2, COQ6, MFN2, C10orf71, COXFA4, SUN1, HBS1L, NUDT4, MRPL9, DTNA, TPPP3, MRPL17, MYOC, MB, CAV1, NDUFAF3, COPE, MAPRE3, COL1A1, GSTM2, UBXN6, NUDT5, MRPL11, PEA15, CLEC3B, PDHB, MAP3K20, SMYD2, STX16, UBE2N, GPD2, ILK, NCSTN, ADD3, UTRN, FKBP3, RPL9, DLAT, MIEN1, MRPS26, DCXR, RPS6KA3, PCCB, SLC25A6, MRC2, KATNB1, RPS28, RAB6B, THSD4, SURF1, AGK, HK1, MARCKS, HDGF, PDHA1, SEC11A, LAMC1, ERLIN2, SMCHD1, GPHN, HEMK2, BDH2, PEPD, GLUD1, COL8A1, ALDOC, VCP, MRPS18C, PNPT1, KPNA6, UBE2D3, HSPB3, CORO1B, PRMT5, SDHAF4, CTBP1, PFKFB2, NPEPPS, SEH1L, SNTB2, PSMA7, ECH1, TRIP12, EMC3, HOMER1, RETSAT, SQOR, HECTD1, PDLIM1, GSTZ1, MFAP2, KRT10, OSBP, MATR3, RPN2, ARF4, PDHX, PTPRG, CIAPIN1, ERGIC1, SYNCRIP, PTPMT1, ME3, GOT2, ALDH16A1, IGFALS, GAMT, PGM5, DPP9, USP15, ARHGEF10, GMPPB, CPQ, FKBP5, ANKRD2, PTGDS, CILP, QNG1, PARP1, RAB9B, SRP72, FDXR, PTGES3, OSBPL9, ACTR2, RNASE3, S100A16, ITGA9, COPS7A, NDE1, PACSIN2, SNU13, IMMT, NDUFAF7, RHOT1, DHTKD1, HTRA2, ME2, ADA, GRB2, RAB1B, MRPL44, LAMTOR2, ABHD10, ARL1, ARL6IP5, LMO7, HNRNPU, C1QC, MRPL14, PRDX2, CSNK2B, SNAP29, TST, SERPINA5, DHX15, MRPS16, MRPS22, WDR77, NDUFA10, EHD2, GTF2I, NUP93, NDUFB3, PRELP, ABCB10, ZYG11B, AKT2, ATXN10, OPA1, CPA3, TESC, MYH6, UCHL3, EIF5A, UBA6, STBD1, RAB21, NUDT2, TKT, PYCARD, TXNDC9, SRSF2, IDH1, RPL34, PRDX5, DPP3, FAF1, AKR1A1, MRPS6, ECHDC2, YTHDC2, RECQL, PDGFRB, RDH13, RUVBL1, REXO2, TOMM40, GON7, DYNC1I2, IDH3G, CUL3, NBEA, PRDX1, SGTA, DDX19B, ROMO1, MIMS1, DFFA, ARF6, MGST3, EIF2S3, RMND1, NIF3L1, THY1, GMPPA, AHNAK, SH3BGRL3, CKM, PALMD, MAGED2, ASS1, MRPL24, FN1, RRM2B, COX7A1, CDK5, FLOT2, GAPDH, UQCR11, TPT1, ADIRF, TFB1M, SCP2, FN3K, CPPED1, PCYT1A, SIAE, CUL4A, SERPINA6, AAMDC, LGALS8, FBLIM1, SUCLG2, AP4S1, EWSR1, ANXA2, DMAC2L, DPYSL3, HSD17B10, ISG15, SERPINB1, ETF1, IQGAP1, COQ8A, SERPINB9, MRPL19, PHGDH, RAD23A, MECP2, VPS33A, CCAR2, MCAM, EIF3C, EIF2B3, DSC2, UGP2, PKM, NSDHL, NLRX1, RIC8A, PLIN2, MATN2, SYNM, LRP1, PRDX6, TUBB4B, ACTA1, LDAF1, PMVK, XIRP2, RDH11, ABAT, WASHC5, EPHX2, GLRX5, CYB5R1, MGLL, CLIP1, PTMS, COL5A3, UCHL1, F9, VBP1, MRPL1, NDUFB10, CHMP2A, DNPH1, NIT2, PDK1, FABP4, SMIM12, SLC35A4, TANGO2, SNRNP70, CLIC4, COMMD4, OSBPL1A, PPP2R5A, SDCBP, DBN1, FHIT, H6PD, FBLN2, BAG3, CPNE5, COL4A2, RALY, DES, CKAP4, ZMPSTE24, ARHGEF15, MRPS31, C1QB, CCAR1, APOBEC2, SRRM2, UBE2H, SFPQ, WNK1, SPTBN2, FDX1, DNAJB11, QDPR, PPFIBP1, IPO7, CAMK2B, HLA-DPA1, MPI, DBI, MPST, CA4, SERPINA3, HLA-DRA, HEXA, EVI5L, DLD, HINT1, AKAP12, MYLK3, EEF1E1, USP28, ATP2B4, EPM2AIP1, XPO5, FUCA1, RABGAP1L, CD58, SNX1, RSU1, NMT1, TPPP, RPLP1, CPNE1, EEA1, GNAI2, LIAS, TMX3, CD93, COX20, EIF3B, STOML2, HADHA, NPTN, MTOR, COA3, AAK1, RPL35, NDRG1, MRPL47, STAT3, CD34, PTCD3, DHRS4, AGPAT3, ALDH1A2, CSTB, CD99L2, HAX1, MTFMT, NDUFS3, NOS3, PHKA1, MRPS15, MYL7, NPLOC4, IMPDH2, GSPT1, SLC25A20, RBP4, EIF3K, NME3, HSPD1, CDIPT, PRPS1, WDR13, UFSP2, MRPL4, LGALS3, UFL1, AGTPBP1, IDH2, CSRP3, HPRT1, DCN, BLMH, SPTB, MRPL27, MAPK14, ESYT2, FUS, S100A4, MRPL13, MTHFD1, SH3BGRL, ERAP1, DDOST, DDAH1, ACOT9, PCYOX1L, GABARAPL2, MRPS28, SRSF1, LDHB, YWHAQ, NDUFC1, CCDC47, MSRA, PSMD14, ACAA2, COMTD1, ETHE1, RWDD1, PSMA1, SUMF2, SAMM50, PSMD2, CYB5R3, UBR3, HOOK3, FAF2, MYOM2, DNAJA1, ESAM, SSB, ATP2A2, LRCH4, CAP2, FXR2, ESD, NDUFS1, FDPS, PRKAG1, ARHGAP1, CAV2, VPS28, PYGM, RPA3, HSD17B12, ATP6V0A1, PLD3, MNAT1, AIF1L, PGAM1, FLNC, RTN4, LNPK, BCO2, ACBD3, AP1G1, PYGB, RCN1, SAMHD1, CAPG, FSCN1, CYP2S1, EHHADH, YWHAH, COPZ1, SFN, SFRP1, ALDH1A1, EPB41L2, NRAP, MPP1, OGDHL, WASHC4, ITGA6, CRAT, DOCK5, RDX, MPRIP, PDCD6, G3BP2, RPS23, GPT, NHERF1, DUSP3, PFDN5, GUK1, AHNAK2, OXCT1, RFTN1, COQ10B, GART, CNP, USP7, PXN, NMNAT1, LGALS1, DDX5, MCFD2, UBLCP1, PGRMC1, PSMD10, AHSA1, BASP1, MMP9, ATP1B1, TMEM70, SYPL1, USO1, OXA1L, CDS2, SORBS2, PLCL1, ARCN1, DEK, NDUFS2, GJA1, DECR1, PTGFRN, GPSM1, EMILIN1, COL6A6, SRP9, STRN3, ARMC1, MRPS23, AP2A2, RPL3L, RDH14, MAP2K4, CLINT1, MAP1B, PLGRKT, SSPN, HSPG2, HSPB7, STAU1, HADHB, PRPF8, JUP, MRPS11, ART3, HMGB1, NFIC, POR, STK24, SRP68, PURB, STAT1, LYRM4, PPP1R12C, NIPSNAP1, CTNNA1, TXNDC5, FHL1, PYM1, YBX3, TOM1, RGN, CRIP1, PNKD, PRKACG, GPD1, ATP1A2, CIAO2B, RPRD1B, PPP2R2A, APOOL, MTAP, SNTA1, AIMP1, ANXA1, NID1, TSNAX, SEC24C, EFEMP1, EHD1, ATP12A, DMTN, CAVIN2, CDK18, ANK1, SCYL2, NDUFB6, SH2D3C, ALDH4A1, ARPC5, USP14, RPL32, TOLLIP, ALDOA, DCPH1, ALAD, MRPS10, UBE2K, HNRNPM, CLPX, EPM2A, EIF3D, FKBP4, PVR, FILIP1, SEC63, VLDLR, PSMC5, HNRNPUL1, PDPR, MCCC2, COMMD9, SFXN1, TMT1A, APOO, GUCY1B1, TMEM223, PIGK, DBT, MNDA, NNMT, PDXP, EIF4E, ALPL, ADH1B, MAGOH, SLC27A6, EFHD2, UAP1L1, DPYSL2, ACTN2, FASTKD2, SYNPO, MYPN, MAPKAPK3, ARHGDIA, GPNMB, TSG101, ACAD11, CNRIP1, EEF2, STAM, SSR4, LETM1, THTPA, HSPB8, HEXB, NIT1, GALT, INPP4B, NSF, ATP6AP1, SP100, PSMF1, PPP1R2, GNB1, CHCHD7, GPS1, SF3A3, LGMN, G6PD, PGAM2, AS3MT, PSMB3, RBP7, RPL36AL
Column: 42003_2024_7306_MOESM4_ESM.xls-Supplementary_Data_8-Unnamed_1

Genes (69): PPIC, RANBP3, VPS45, EIF3M, VDAC1, TUBGCP2, PLAA, NAA25, ARPP19, ARPC2, POF1B, PTX3, MFAP4, LGALS3BP, TMX2, CHMP2B, KRAS, STEAP4, BGN, IFI16, HSPB6, HSPE1, KRT8, RAB14, PKIA, PSMB6, COX6A2, RPL10, PLXDC2, CARHSP1, NT5C2, TBCE, ADIPOQ, PRCP, TMED5, CSK, EIF5B, VILL, MRPL46, SLC1A3, HMGA1, AK2, KYAT3, UQCC1, MRI1, BCKDK, AOC3, PTRH2, UBQLN2, GLUL, PACS1, PURA, TMSB10, CMBL, LARS2, RBBP7, RPL7A, SUN2, GGCT, RAP2B, TUBA8, MYOM3, RUVBL2, GNB2, FBL, ATG4A, EMD, USP19, SCLY
Column: 42003_2024_7306_MOESM4_ESM.xls-Supplementary_Data_8-Unnamed_2

Genes (79): RETN, FAH, RPL18A, MFGE8, PAFAH1B3, POSTN, GNAS, GYG1, IGF2R, UBE2Z, RHOG, MYH8, CRYM, DLST, HARS2, PPP1R14C, COPS6, SPHKAP, FHOD3, DTYMK, THAP4, ARHGEF7, HACD1, COA4, ASMTL, GCA, SELENBP1, DERA, OGA, PGD, CLTB, ADD1, NAGK, ITPA, SNX9, COL15A1, CSDE1, S100B, TCEAL3, HEBP1, NUDT16, ZW10, CBR3, TOR1AIP1, VPS13C, CTSG, DAD1, DENR, RILP, C11orf68, AGL, EPHX1, PPP1R1A, TM9SF3, COPS2, RPL30, ANP32E, CLGN, ATP1A1, MRPL49, UBE2O, ACYP1, UROD, TALDO1, SCAMP1, VPS4B, PSIP1, GYS1, DCLK1, RBM4, SF3B3, EMILIN3, CYB5A, MRPL15, PPP3CA, LAMA4, SPR, IST1, SLC4A3
Column: 42003_2024_7306_MOESM4_ESM.xls-Supplementary_Data_8-Unnamed_3

Genes (837): SFRP1, COX7A1, SERPINB1, DDX5, MGST3, EFHD2, ESYT2, MRPS10, SFN, RABGAP1L, RPL14, GLRX5, DLST, MRPL47, FDPS, HEMK2, CAV1, COQ6, PTGDS, DENR, SERPINA3, PNKD, MFGE8, FN3K, HSD17B12, HACD1, LGALS8, SEC63, SDHAF4, MRPS34, DMTN, TST, KRT10, ALDH4A1, PTPRG, SERPINB9, DTYMK, NBEA, CIAO2B, KATNB1, SAMHD1, NPLOC4, PYGB, SRP72, SEH1L, VCP, BAG3, SEC11A, EIF4E, RILP, PPP1R14C, UCHL3, NPTN, CLGN, FSCN1, DDOST, HNRNPUL1, FDX1, CYGB, MRPS28, ACTN2, MRPL24, VPS33A, SLC27A6, MRPL27, MYL7, HBS1L, PPP2R5A, ALDOC, THAP4, GYG1, C8G, PACSIN2, UBLCP1, ACAA2, ANK1, THSD4, EHD1, S100A4, AGK, AGL, TM9SF3, SSPN, COPE, BCO2, MPST, RAB4A, APOOL, MRPL9, MRPS16, STRN3, AP1G1, ALDH16A1, SYNM, RETSAT, MYOM2, NDUFB10, TXNDC5, ME2, FHIT, NDUFC1, QNG1, PSMD14, PTGES3, COA3, MRPS31, GMPPB, CLINT1, CSNK2B, FAF2, GNAS, HAX1, IDH2, COL6A6, RPS6KA3, SLC25A20, NSDHL, ARPC5, ANP32E, WNK1, HECTD1, FLOT2, PLCL1, COL1A1, PGRMC2, HARS2, WASHC4, WASHC5, NDUFS3, GPHN, PHGDH, CD9, ALAD, DCLK1, CPPED1, GPS1, HLA-DRA, ERAP1, ARHGEF10, SF3A3, EEF1E1, GON7, ANKRD2, MNAT1, PDXP, STAU1, CHCHD3, NME3, MFN2, PGAM1, HMOX2, FBLN2, SLC4A3, COL5A3, STOML2, HSPB7, PRELP, SERPINA6, TXN2, LGALS1, HK1, ZMPSTE24, HINT1, FHOD3, TCEAL3, COMMD9, TPPP3, PYCARD, CUL4A, FBLIM1, MRPS15, ADA, XIRP2, GNB4, ZYG11B, TPPP, NDUFS1, YBX3, RPS7, PIGK, G3BP2, MRPL4, LAMC1, AS3MT, SNU13, UAP1L1, VPS28, FKBP3, PPP1R12C, NNMT, MRC2, S100B, CD81, RAB9B, MCFD2, RALY, NIF3L1, RPL35, POR, FAH, KPNA6, TUBB4B, THTPA, CBR3, MRPS18C, CYP2S1, VLDLR, SUN1, TALDO1, PPP1R2, DBT, GRB2, PSMA7, PTMS, PGRMC1, HNRNPM, CKM, ACSS1, LUM, NID1, YWHAQ, EIF3C, MYH6, PRKACG, ANKFY1, NDUFAF3, CPNE5, CKAP4, SRP68, RAD23A, MIEN1, THY1, MTFMT, NOS3, TMEM223, RAB6B, CORO1B, LRP1, MATR3, SH3BGRL, MRE11, RPN2, GYS1, SORBS2, SCP2, F9, NLRX1, GPT, MATN2, GOT2, CUL3, NDUFA10, GSTM2, GNAI2, SURF1, STAM, HEBP1, C10orf71, MCAM, DUSP3, DSC2, AP2A2, MCCC2, CHORDC1, BASP1, ARCN1, MRPL37, H6PD, HADHB, ECHDC2, RUVBL1, SELENBP1, DNAJA1, USP14, YWHAH, GPD1, VCL, COMMD4, ADD3, RTN4, GNAO1, BLMH, CIAPIN1, TRIP12, CPQ, CCAR1, IMPDH2, MAP2K4, NUDT16, OXCT1, SNTA1, SNRNP70, RMND1, PXN, CLIP1, MPI, DHX15, PCYOX1L, PSMD10, CTNNA1, PFKFB2, RPL30, UBR3, GNB1, FILIP1, MRPS22, NCSTN, HADHA, EPM2A, ETFRF1, UBE2Z, HPCAL1, MMP9, PLD3, PRDX2, LYRM4, ABAT, PPM1F, DBN1, RPL36AL, RPLP1, CNP, NIT2, SERPINA4, ASS1, SRP9, ISG15, MAP1S, GAMT, PSMF1, PPFIBP1, APOBEC2, ARMC1, DECR1, FUS, COQ7, ACBD3, RPL9, AAK1, DPP9, FUCA1, GCA, SSR4, EPB41L2, NDUFS2, AKAP12, DHTKD1, GPD2, PSMD2, TAGLN, PDCD6, PSIP1, SNTB2, PDHX, RRM2B, TKT, ANXA2, CDK18, MAP1B, IST1, RFTN1, EEF2, LNPK, RPS28, STAT3, NPEPPS, ABHD10, PPP1R1A, PURB, MAP3K20, BDH2, CPA3, SYNPO, POSTN, TUBA4A, ARF4, PGM5, NUDT2, SCO1, LDHB, FDXR, NDUFB6, RHOG, RPL34, CHMP2A, IPO7, LAMA4, CAV2, NDUFAF2, PYGM, TMEM70, CDK5, ZW10, STX16, SH2D3C, MYLK3, CD93, PYM1, DNAJB11, RDH14, TOMM40, SYPL1, TFB1M, LTBP2, MRPL49, LRRC40, EWSR1, GART, NUMA1, ACAD11, PMVK, TANGO2, C1QC, UFL1, QDPR, EHHADH, MAGED2, ACYP1, RECQL, MRPS6, PGD, EIF2B3, C2, RPL18A, TSG101, EIF5A, EPM2AIP1, CSRP3, AAMDC, ITPA, EIF3B, SRRM2, NUP93, GUK1, SNX9, ANXA1, AHNAK2, EPHX2, DCXR, PFDN5, DES, GPNMB, SPTB, TSNAX, MRPL15, CD99L2, SPR, FLNC, GSTP1, PDPR, CDS2, TMPO, ARL6IP5, DPYSL2, ACOT9, CCDC124, GALT, SMCHD1, IGFALS, MTOR, PCCB, LMO7, UGP2, ERGIC1, AKR1A1, RHOT1, PEA15, USP7, COQ8A, HMGB1, PTPMT1, RCN1, UFSP2, NAGK, REXO2, LAMB1, CAVIN2, MRPS26, PRMT5, GTF2I, CILP, RSU1, EMILIN1, TXNDC9, PDK1, CRYM, SUMO2, GSTZ1, MSRA, OGDHL, ATXN10, FASTKD2, SEC24C, CYB5A, OGA, PRKG1, NIT1, GLG1, CLEC3B, DTNA, DAD1, LDAF1, SFPQ, GAPDH, SPTBN2, AHSA1, HSPG2, CTBP1, SMIM12, PVR, CHCHD7, SNAP29, INPP4B, PPP3CA, SP100, ABCB10, EEA1, ARHGDIA, PTCD3, HLA-DPA1, PRPS1, ILK, RPS23, UTRN, SFXN1, FERMT3, DERA, MPRIP, PGAM2, CAPG, MIMS1, G6PD, AIMP1, ATP6V0A1, CDIPT, MRPL23, ARL1, CD34, MAGOH, ACTR2, COX20, RDH13, COL8A1, RDH11, HTRA2, AIF1L, CYB5R3, COX7A2, SLC25A1, GLUD1, AGTPBP1, EZR, EHD2, RBP4, DNPH1, CNRIP1, UBE2O, RPRD1B, AGPAT3, COL4A2, PPP2R2A, HNRNPU, MTHFD1, CCAR2, COA4, ECH1, UBE2N, HSPD1, IDH1, WDR13, COPS6, TESC, C11orf68, CYB5R1, PRKAG1, EIF3D, ACLY, SMYD2, EMC3, ATP5PF, NMT1, MNDA, MB, NSF, NHERF1, DDAH1, CPNE1, PTGFRN, EIF2S3, USO1, MECP2, IQGAP1, AKT2, EGFLAM, CAMK2B, SNX1, GUCY1B1, ACTA1, FHL1, RDX, MRPS11, PLIN2, ATP1A1, NDE1, EVI5L, SSB, SUCLG2, LGALS3, PDHB, CRIP1, PALMD, SIAE, COPZ1, SRSF2, TMX3, MRPL19, NRAP, PRDX6, USP28, DMAC2L, XPO5, NDRG1, MAPRE3, SGTA, RPL3L, HEXB, PSMA4, LIAS, ITGA9, DCN, ARF6, ATP6AP1, PCYT1A, COQ10B, OPA1, VPS4B, TPT1, HDGF, GSPT1, MRPL48, MYH8, MARCKS, ME3, HOMER1, PRPF8, PCOLCE, GPSM1, GABARAPL2, SF3B3, RBM4, MAPKAPK3, PRDX5, CPNE3, HEXA, MGLL, ADD1, GMPPA, ALPL, CLIC4, COPS7A, PEPD, SMAD2, MRPL44, PKM, MAPK14, PNPT1, ETHE1, ATP12A, NIPSNAP1, LETM1, HSPB8, RPL32, CD58, RETN, NUDT4, HSPB3, ATP1A2, DHRS4, ERLIN2, NFIC, LGMN, ARHGEF7, GJA1, ABCD3, ALDOA, PRDX1, DDX20, ROMO1, TOR1AIP1, OSBP, PSMB3, C1QB, UCHL1, MTDH, PDGFRB, PARP1, ALDH1A2, LYPLA2, SLC35A4, PHKA1, ESD, ATP2A2, TOM1, APOO, FAF1, DYNC1I2, FABP4, MRPL13, NDUFB3, SYNCRIP, OSBPL1A, FXR2, MYPN, EMILIN3, UBE2D3, MTAP, TMT1A, COPS2, ATP2B4, COMTD1, UBE2H, SPHKAP, SMU1, UBA6, ARHGEF15, DOCK5, YTHDC2, ITGA6, RBP7, EFEMP1, UBE2K, ATAD3A, NME1, MPP1, ATP1B1, PROS1, CAP2, COXFA4, STK24, SH3BGRL3, STBD1, LCMT1, VPS13C, RIC8A, RGN, MFAP2, SERPINA5, CSTB, CA4, MRPL14, OXA1L, MRPL1, MRPL11, RWDD1, DPP3, DBI, NENF, PDLIM1, NMNAT1, JUP, S100A16, SRSF1, SLC25A6, IMMT, SDCBP, SQOR, CCDC47, UBXN6, CTSG, EIF3K, SLC16A7, FN1, PSMA1, COL15A1, MYOC, PAFAH1B3, SCAMP1, VBP1, ETF1, BAX, RPA3, STAT1, WDR77, USP15, CLPX, RNASE3, MPC1, DLAT, DEK, CLTB, ACSF2, ESAM, LAMTOR2, SAMM50, NDUFB11, AP4S1, MRPS23, HPRT1, SUMF2, NDUFAF7, CRAT, UROD, FKBP4, RAB21, DPYSL3, CSDE1, DLD, HSD17B10, PSMC5, ASMTL, CTNND1, MRPL17, TOLLIP, DDX19B, SCYL2, IDH3G, OSBPL9, UQCR11, AHNAK, PDHA1, ARHGAP1, ADH1B, FKBP5, ALDH1A1, DHRS11, ADIRF, DFFA, IGF2R, EPHX1, RAB1B, NUDT5, PPP1R12A, COL4A1, PLGRKT, LRCH4, ART3, HOOK3
Column: 42003_2024_7306_MOESM4_ESM.xls-Supplementary_Data_10-Unnamed_1

Genes (726): PRKACG, SRP72, SSPN, HOMER1, MRPL48, ACTN2, SERPINB1, AGPAT3, TXNDC9, PGAM2, DTNA, GSTM2, COL4A2, MRPS6, COMMD9, SMYD2, PSMA1, PVR, MRC2, PRPF8, OSBPL9, DBI, PPP1R1A, MGST3, VBP1, KPNA6, ESD, SNTA1, NDUFAF2, MTDH, NDUFAF3, SRRM2, UBE2N, MRPL19, PSMD10, PDHB, HEMK2, MRPL23, PRDX6, NDE1, NIT2, LAMB1, EZR, NDUFA10, ARHGEF10, FSCN1, STBD1, CORO1B, UBE2H, DNPH1, GSTP1, SERPINA4, SLC25A6, UFL1, AKT2, PPP2R5A, SDCBP, TUBA4A, PCYT1A, PEPD, MATN2, FHL1, GPD1, DDAH1, ME3, DYNC1I2, ARHGEF7, CD93, THAP4, GNAI2, LUM, MRPS31, IDH1, COQ6, SCO1, SLC16A7, CLPX, NBEA, STX16, NDRG1, MGLL, HLA-DRA, PSMA4, GNB1, FDXR, TRIP12, COL6A6, SERPINA3, FN1, LCMT1, CSTB, UGP2, OXCT1, LDAF1, TESC, PGAM1, WDR77, MRPL4, CNRIP1, AKR1A1, LNPK, ARPC5, DLD, PYM1, TOM1, DSC2, FUS, PFKFB2, HPRT1, ATP1B1, BCO2, RPN2, MYL7, HINT1, RAB1B, MFN2, RAB9B, SRSF1, MTFMT, UCHL1, PTGFRN, TSG101, SNU13, PRKAG1, EVI5L, SP100, CCDC47, PPFIBP1, NIT1, COX7A2, GPS1, RPL14, ADH1B, PYCARD, SFXN1, MPST, PSMB3, CDK18, MPI, FKBP3, SERPINA5, GPT, MRPS16, PNPT1, APOBEC2, COQ7, QNG1, DDX19B, MRPS11, SLC35A4, SMAD2, S100A4, MATR3, PXN, RAD23A, HLA-DPA1, OXA1L, THSD4, MRPL17, CHCHD7, GUK1, HSPB7, PTPMT1, SH3BGRL3, RBP7, MRPS18C, MCFD2, MNAT1, SYNCRIP, HSPB8, UBA6, CD58, DPYSL3, CYB5A, EWSR1, AP4S1, PNKD, PFDN5, CCDC124, CHMP2A, DNAJA1, RPS6KA3, SFRP1, EIF3K, PEA15, MRE11, ANKFY1, SYNM, AHNAK2, UBXN6, TPPP3, GOT2, DMAC2L, FBLN2, TPT1, NSF, ATP6AP1, IGFALS, CNP, ARL6IP5, AGTPBP1, FUCA1, NHERF1, MRPL14, ATP12A, MRPS26, ATAD3A, ERLIN2, RPS7, RETN, AP2A2, MCCC2, DDX5, DPP9, C8G, SERPINA6, MIEN1, ALDOA, ARMC1, ESAM, RDX, CAV2, SUMF2, ACBD3, SRSF2, CD9, PALMD, ANKRD2, TPPP, NRAP, ADA, HK1, HSPG2, NPLOC4, PSMD2, PGM5, PPP3CA, PTGES3, DCN, ABCB10, CDS2, SORBS2, ILK, GNAS, MTOR, MRPS34, TKT, OGA, MRPL24, ART3, GUCY1B1, MAP1B, MPC1, SUN1, CTNND1, CDK5, RPL34, RABGAP1L, UBR3, EFEMP1, PLGRKT, DHX15, HMGB1, POR, MPRIP, HNRNPM, ETF1, GCA, ETFRF1, H6PD, HSD17B10, ATP2B4, PYGM, SCYL2, SGTA, MYH6, PDHA1, PRDX5, NDUFB3, CLIP1, USP15, GPNMB, FDPS, TMPO, STAT1, COL4A1, AKAP12, NME1, DDOST, UCHL3, CHCHD3, PHGDH, FDX1, CIAO2B, PPP1R2, MECP2, C10orf71, NNMT, LRRC40, YBX3, CYP2S1, HADHA, SQOR, RPRD1B, USP14, ASS1, DHTKD1, BAX, PCYOX1L, SDHAF4, TMT1A, YWHAQ, GPHN, MSRA, FAF1, LGALS1, CPNE5, TMX3, SUMO2, FBLIM1, PTGDS, CLIC4, SSR4, SPR, STOML2, PRKG1, PMVK, EIF4E, WASHC4, STAT3, DMTN, PHKA1, MTHFD1, AGL, ALAD, TUBB4B, BDH2, RECQL, MAGOH, NID1, HSPB3, HADHB, PDK1, NUMA1, DCXR, CTNNA1, RMND1, SLC25A1, MAP1S, ATXN10, AHSA1, MRPL44, AIMP1, C1QC, LGALS3, COMMD4, ARHGEF15, UAP1L1, MFAP2, ARHGAP1, GAMT, NDUFB6, NDUFAF7, ANXA2, USP7, CHORDC1, WNK1, CDIPT, NIPSNAP1, PLCL1, SPHKAP, PIGK, ABCD3, PTMS, VPS33A, SNX1, GSPT1, PGRMC2, ROMO1, THTPA, PSMF1, GLRX5, ALDH16A1, ABHD10, STAU1, PGRMC1, MAP2K4, PURB, COX20, COA3, EIF3B, APOOL, DOCK5, SPTB, SIAE, EMC3, NPTN, HSD17B12, MRPL47, VLDLR, MRPL11, PPP2R2A, TAGLN, THY1, LIAS, FN3K, MPP1, CD99L2, COPE, CYB5R1, C1QB, MYLK3, SEC11A, CPNE1, GAPDH, MARCKS, S100A16, RWDD1, EEA1, MYOM2, EEF1E1, EIF2B3, ZMPSTE24, TOMM40, FAF2, RPLP1, ABAT, APOO, LYPLA2, LGALS8, SMU1, STRN3, USP28, CSRP3, CIAPIN1, MCAM, S100B, MTAP, UBE2K, ATP2A2, ACSF2, MB, PSMA7, IDH2, IMPDH2, UTRN, SSB, LYRM4, ACTR2, DUSP3, YWHAH, NDUFS2, EPM2A, IDH3G, INPP4B, EIF2S3, RPL35, COX7A1, YTHDC2, GRB2, DLAT, DBN1, RHOT1, TXNDC5, PDCD6, RCN1, GPSM1, HOOK3, NMNAT1, LMO7, RPS28, GABARAPL2, RAB6B, CTBP1, SNRNP70, ERAP1, EHD2, SEH1L, MRPS22, PRDX1, RRM2B, CD81, NENF, SERPINB9, COL5A3, PSMD14, COQ8A, ARHGDIA, GART, SF3A3, PRMT5, LAMTOR2, OPA1, PDXP, LAMC1, COPS2, SEC63, LDHB, CSNK2B, CA4, NDUFS1, CPQ, ALDH1A1, DFFA, EHHADH, TANGO2, LTBP2, SYNPO, IMMT, ECH1, GPD2, VCP, ACOT9, RFTN1, RPS23, RPL9, XPO5, AAMDC, F9, FASTKD2, PROS1, MRPL27, NDUFB10, CAPG, FILIP1, G6PD, AS3MT, ANK1, MRPS23, SYPL1, EGFLAM, GON7, RUVBL1, NMT1, DHRS11, TMEM223, PRDX2, ATP1A2, ADD3, MRPL13, NFIC, IQGAP1, VPS28, TFB1M, PDGFRB, MYPN, AGK, SFPQ, OSBPL1A, EIF3C, WDR13, SLC25A20, NDUFB11, DECR1, C2, CPPED1, ATP6V0A1, HDGF, ALDH4A1, NLRX1, NIF3L1, PPM1F, PDHX, CPA3, HAX1, OGDHL, PTPRG, CYB5R3, MRPS15, FHIT, AP1G1, MRPL1, GALT, NME3, ALPL, LRCH4, GNAO1, PLD3, ARF4, ACAD11, PARP1, G3BP2, CAMK2B, GNB4, RSU1, COL8A1, CLTB, MIMS1, ACAA2, MAGED2, EMILIN1, SMCHD1, RPA3, NPEPPS, GMPPB, PDLIM1, NDUFS3, HTRA2, SPTBN2, HNRNPU, COMTD1, ME2, EPHX2, GTF2I, CRIP1, ITGA9, DNAJB11, LGMN, GLUD1, BAG3, VCL, DDX20, RDH14, USO1, PYGB, EHD1, SFN, HEBP1, NUDT4, GJA1, SNTB2, KATNB1, SCP2, RBM4, SAMHD1, TSNAX, SELENBP1, GSTZ1, DCPH1, ANXA1, TST, TXN2, CLEC3B, ARL1, IPO7, CCAR2, EIF5A, ACLY, JUP, ECHDC2, FLOT2, CKM, FERMT3, AAK1, SAMM50, FKBP5, RGN, COXFA4, PPP1R12C, PKM, XIRP2, PSMC5, QDPR, EPM2AIP1, CUL3, PCCB, UBE2D3, DEK, HEXB, HNRNPUL1, RAB21, RIC8A, RTN4, CAVIN2, PLIN2, RAB4A, CD34, DHRS4, PRELP, REXO2, MRPS28, ITGA6, ANP32E, BLMH, SLC27A6, SH3BGRL, HSPD1, MYOC, NDUFC1, DAD1, DES, ERGIC1, SNAP29, ARCN1, EEF2, COPS7A, SUCLG2, PPP1R12A, MAP3K20, PRPS1, EFHD2, LETM1, SH2D3C, BASP1, UQCR11, CLINT1, NAGK, STAM, HEXA, FLNC, RDH13, TMEM70, DPYSL2, GMPPA, ARF6, MAPK14, CLGN, GLG1, MRPL9, PDPR, MRPL15, COL1A1, CKAP4, MRPL37, EPB41L2, CAP2, PTCD3, CRAT, CILP, AHNAK, EIF3D, ADIRF, MRPS10, ALDH1A2, TALDO1, ATP5PF
Column: 42003_2024_7306_MOESM4_ESM.xls-Supplementary_Data_13-Unnamed_1

Genes (118): TMX2, CAB39L, KYAT3, UQCRB, AGO2, VSNL1, GGACT, ATE1, TMEM263, KRT8, ACTR10, RPL7A, AK2, PRPSAP1, RUVBL2, VILL, TACO1, ATG4A, F3, RPIA, USP19, SRSF7, BCKDK, BRCC3, SMC1A, EIF2A, RPL10, DERL1, ITPR2, OCIAD1, ARPC2, EIF5B, VPS36, IFI16, PLAA, GGCT, RBBP7, EIF3M, TMBIM6, MYOM3, POF1B, OSTF1, TTN, NAA25, PBDC1, CAMKK2, LAMP2, PAIP1, CLPB, TMED5, LRPPRC, CARHSP1, PURA, PNP, HSP90AB1, ARF5, LMOD1, TPP1, ATP6V1F, TMEM186, HSPE1, PKN2, EMC7, SLC1A3, PSMB6, RAB14, STRN, NT5C2, CRADD, TIMM13, GNB2, TRIM28, STXBP3, MAN2C1, OBSL1, MRPL45, CNN3, PRKACA, ADRM1, MRC1, IQGAP2, HMGA1, USP9X, CLIC2, CMBL, STEAP4, GMPS, VPS45, ARL8A, MTMR9, GTPBP1, SCLY, GUF1, UQCRFS1, MRPL46, UQCC2, MTX1, GOLT1B, KRAS, FBL, SUN2, TBCE, MAGT1, TIMM10, SEC61A1, CCDC91, TBL2, EIF6, RANBP3, HSPB6, UBQLN2, PRCP, EEF1B2, TUBA8, FARS2, ITIH5, UQCC1, KLHL41
Column: 42003_2024_7306_MOESM4_ESM.xls-Supplementary_Data_13-Unnamed_2

Genes (112): UBE2O, CCAR1, COL15A1, HECTD1, C11orf68, ADD1, STK24, TOR1AIP1, ASMTL, SURF1, LAMA4, COPS6, ZW10, RBP4, SCAMP1, RETSAT, PAFAH1B3, CTSG, RDH11, RALY, ISG15, CYGB, SEC24C, ALDOC, COA4, SLC4A3, WASHC5, FAH, RILP, SNX9, VPS13C, HARS2, NSDHL, CPNE3, ACTA1, PPP1R14C, HPCAL1, DPP3, MAPRE3, NCSTN, TOLLIP, VPS4B, PSIP1, DLST, POSTN, MMP9, UBLCP1, DENR, CBR3, CAV1, DBT, CUL4A, ACYP1, RPL18A, MYH8, NOS3, RPL32, HBS1L, UBE2Z, HACD1, MNDA, TCEAL3, EPHX1, FKBP4, FHOD3, ATP1A1, SRP9, SMIM12, EMILIN3, PCOLCE, RPL3L, GYS1, ACSS1, CRYM, RHOG, ETHE1, LRP1, ITPA, FABP4, IGF2R, DERA, UROD, SRP68, PACSIN2, COQ10B, NUDT16, DCLK1, RPL30, NUP93, CSDE1, DTYMK, MAPKAPK3, ZYG11B, OSBP, IST1, GYG1, TM9SF3, FXR2, PGD, COPZ1, AIF1L, ESYT2, MFGE8, RPL36AL, MRPL49, NUDT2, NUDT5, SF3B3, KRT10, HMOX2, RNASE3, UFSP2
Column: 42003_2024_7306_MOESM4_ESM.xls-Supplementary_Data_13-Unnamed_3

Paper: PMC11659555
